Paper: PMC12744841
Source: Rummagene, which extracts columns of genes from supplementary tables. Genes are given as human symbols even where the study used another organism, and not in the table's order.

Column: mmc1.pdf-1-Target; mmc3.pdf-3-Target
Genes (6): ACTB GAPDH NANOG POU5F1 SOX2 TFCP2L1
